Paper: PMC6352710 (part 3 of 14)
Source: Rummagene, which extracts columns of genes from supplementary tables. Genes are given as human symbols even where the study used another organism, and not in the table's order.

Column: mmc8.xlsx-Data_S7_Curated_geneset_list-Unnamed_10
Genes (836): ADCY9, HSD17B7, CCT5, NCK1, CALM1, HSD17B10, CHRNB4, PRKACG, SET, SLC37A4, GPC2, CHMP4A, GRIN2C, ANAPC1, LSM6, RELA, MIOX, CALM2, TRPM5, ICOSLG, TXNL4A, CFTR, HS6ST3, ALG10B, ELK1, GLIPR1, THY1, STAT4, OXTR, NCBP1, CYP1A2, CYP27A1, TNFSF8, GUSB, SLC26A7, UNC5A, FUCA1, RB1, PPM1L, MBD4, H2AZ1, KCNH3, GPD1, BIRC3, PTGER1, GSK3B, ABL1, MUCL1, ADCY6, FGF8, DNTT, GINS4, LDLRAP1, MEF2C, HYAL1, GABRB1, SEC24B, ZNF256, PSAT1, PANK4, MTHFD2L, GNB2, CENPC, GNG3, EEF1G, IYD, IFNA2, AQP9, CXADR, SLC35D1, ARPC5, TNRC6B, S100A12, ACOX2, ERCC4, ALDOB, RAB5A, GPD1L, FASN, CAPNS1, TJP3, EIF4G3, CAP1, PPP3R2, TYMS, LRP2, MYL2, CPOX, RAC1, HSD17B4, JAK3, AKAP10, ADI1, VPS37D, SEMA4A, UGDH, PLA2G2E, MED1, NOD1, DEFB105A, DDX20, OPN1MW2, F2R, PSMA6, CHRND, JAK1, GLI2, EZR, ATP9B, TUBA3D, SRC, MAPK3, NME7, ATP2A1, DLL1, TBCA, CHRM1, MYO5A, LPIN1, ST3GAL1, IFIH1, GNAS, CTNNB1, CLDN17, GIPR, ADRB3, CRMP1, H4C16, ADCY3, SLC2A1, SLC39A10, PRKAB2, THEM4, CGN, ITGA1, DDB2, COX7C, ADCY7, CBL, KCNK13, RAMP1, IDH3B, LILRB3, MTMR6, KLHDC3, RPA2, PARK7, GMDS, ADRA1A, GNB1, EIF2B2, UBA52, FOXO1, KCNA1, HBA2, CCL2, PPP2R5D, CDKN2D, GOT1, OAZ3, CSPG4, SEMA6A, PFKL, ORC1, MAML3, DAPK1, SUPT16H, DMC1, PRKCB, PPP2R1B, ZNF473, JAK2, CACNG8, NCOA1, YIF1A, ORC6, IL2RG, SLC22A4, AKT2, DGKQ, MAPK14, GNG10, HSP90B1, RSU1, GSTT2, OR2T33, LTBP4, CUL1, MYO6, ATP6V1D, PIKFYVE, ZAP70, CD8A, NUP210, DUSP7, GNPDA1, FDPS, PIK3CA, BCHE, FGD1, IKBKB, POLD2, PSMA8, NUP205, CSH1, GCKR, AMDHD2, GCNT3, ITGA9, CYTH4, PSME4, GPC3, RIPK1, YWHAB, IDO1, TBK1, GRM8, ZDHHC21, POLR2G, PRKAR1A, PLAAT3, GABARAP, SHC3, HLA-DRB5, TNFRSF11A, CETN2, DHFR, STAT1, ATP5F1A, GJA1, EHMT2, PDP1, ARHGEF2, CCNE1, ARAP2, FNTA, PSEN2, NFKBIB, GABRB2, GK, PDHA2, SLCO1A2, ANAPC2, HMMR, GTF2A2, KARS1, NUP88, IDH2, AP1G1, LPIN3, SLC38A3, CCT4, EIF4A2, ZMAT3, DNM1, RARA, ACACA, H2AC7, PLA2G5, TBXA2R, F11, DNAJC19, GRK3, BHLHA15, HYAL2, EXOSC2, PFAS, KIF2A, ILK, TP53, SLC6A6, SMG1, ANAPC5, KCNMB1, MSH3, APRT, MAPK10, GP1BB, PSMA2, TDG, MAP3K1, PGD, HLA-DRB3, PRF1, CHSY1, EPB41L1, GLS, APOE, CD44, FAM153A, ALPL, NGF, MCM3, FGA, PPP1CB, MAP2K1, AP2A2, SMAD2, SUOX, UBE2N, RPS6KA5, ACAT2, AMACR, UGT1A1, SHC1, HIF1A, CTSZ, BLNK, GLB1, PLA2G4B, PRKCA, MAP2K6, BIN1, RALGDS, HMGCS1, MTMR4, SOCS5, BCAT1, PLOD1, PDK2, ALOX15, ROCK1, GLUD1, HLA-DRA, STX3, P2RY11, CARM1, ADCY2, SLC1A6, P2RX7, EIF4G2, LCK, TUBB3, TRAF6, RHOB, RPS6, MASP2, INS, EGFR, CSNK2A2, RAMP3, SPHK1, SKP1, ANGPT4, DNMT3B, SPTLC1, CD3D, BLM, HRAS, VPS37B, MIB2, TPI1, MYH11, PSMA4, NOTCH1, IL15, IFNA1, PSMA5, IGF1, NRP2, ADCY5, FGF10, CCNA1, POLA1, ACSM1, CASP10, FOS, ARPC1B, LARS2, FCER1G, TJP2, MAPK1, FBP1, CNOT7, POLR2C, PRKX, CCND1, OMD, NFIB, NCF2, NTHL1, GTF2H2, CDA, ARHGEF17, EXOSC9, FTL, CD34, TNF, GNG7, PLA2G3, DNM2, ALDH2, C1QA, CNTRL, LYN, GSS, ESM1, JUNB, GPI, RHOC, SLC35A3, PPP3CC, GTF2H4, NPFFR2, PIGH, RPL13A, GBP2, CDK5, CFD, PTK2, POLR2A, CA3, EPX, CTNNA3, ATM, C5, SRP19, IL4, ABCA12, RPS27A, TNFRSF1B, DSG3, ADCY1, STX4, MGAT3, CACNG2, FADS1, RHOA, DUSP4, PLPP3, H2BC1, CDK11B, PIK3C3, SLC6A11, MAPK8, AP1S2, PLA2G4A, NT5C1B, CDH10, ANAPC7, STX11, ADH6, COX6C, SLC2A10, PGM2, TLR3, HLA-DQA1, CCS, PARN, EIF4G1, CXCR4, HEY2, FZD1, CSTF2, HAL, PIK3AP1, NRAS, ARHGEF9, POLB, ERCC6, FGF9, LMNB1, ATP5F1E, P2RY1, NT5C, ITGA2, PCSK1, SPCS1, GNA13, EXOSC1, GRB2, RPS10, SRD5A2, NCBP2, ATP6V1A, CYP2C9, ATRIP, TUBA1B, EGF, FARSA, PIGF, MYD88, GPR119, TRPC7, SYNE1, CHST15, GJB6, FGF6, ERCC5, SLC7A11, ADCYAP1R1, TGFB1, IL18, SLC25A4, CD28, POMP, PRKAR2A, FGF4, TNFRSF1A, PMM1, E2F4, PLA2G1B, TSHR, MAP2K2, TALDO1, COL4A5, UBE2T, ADH1B, PRKCG, PRKACA, FANCE, PAK1, STRADB, PLG, APAF1, FGF23, DUSP1, MDM2, POLR2E, PROS1, BORCS8-MEF2B, NR0B2, COL4A1, CNTN1, ANAPC11, IRAK3, PYGL, ACAT1, GNB3, PRPF8, SYN2, KPNA1, ATF2, MCM2, ARRB1, TLR4, PIK3R1, SMURF2, EIF4E, GMPPA, TYMP, HGF, CTBP1, SDCCAG8, PDE10A, JMJD7-PLA2G4B, TLR8, GBP5, CALR, COL4A4, RFC3, HLA-B, CCNB1, PIK3R5, PSMA3, KLRD1, ALDOC, IL2RB, FADS2, CYP2C18, GTF2F2, HNF1A, FGF20, SLC6A15, SH3D19, ACSL5, FYN, IFNA5, UBE2E3, PGLYRP1, MCM5, MTOR, RRAS2, KMO, FGF5, GJA8, GNAQ, ADCY8, ELOVL1, GRIA3, PRKACB, SF3B1, CHEK2, ACADS, PIGX, CYP19A1, GBF1, ERBB4, MAD2L1, GNG4, CHAT, GMNN, IFNG, TRA, SUMF2, A2M, SPTBN4, CGA, RASGRF1, CYP17A1, PPP2CA, ALDH3A1, OIP5, LAT, INPPL1, E2F1, CSTF1, HAO2, GLP1R, PIGZ, SPTAN1, CTSC, IGF1R, FUT5, GMPR, CREB3L1, RANBP1, PMF1, GTF2H3, ALDH1B1, COPS5, MT-CYB, MAP2K4, TSC1, PROKR1, C1R, SULT1A3, MDH1, TOP2A, CDO1, ARHGAP5, IGF2R, NODAL, EP300, F7, CCNH, PDE2A, HTR4, AKT1, MBL2, SHMT1, PMM2, NT5M, TYK2, MUTYH, DPM3, CORIN, IFNA10, ESRRB, MUC2, INPP4B, DCN, ACSS2, SLC23A2, APOA2, SLC13A2, TAB2, NRG1, APOA5, DUSP3, TSHB, EGLN1, VIM, CASP3, EPN2, H2BC5, ELOVL5, PPP3R1, IL10, CRY2, NRIP1, ABLIM1, ASL, STAT5A, SLC39A3, ABCA9, POLR2I, APOA1, MYLK, MMP2, LCAT, CAT, GTF2H1, GNB5, ST8SIA2, CCR5, SLC22A2, HDAC1, PAK2, ORC5, SLC2A4, CD80, SLC36A2, MAPK9, GPR37, CYP3A7, NME1, IGFBP1, PPIA, PML, GABRA1, CSF2RA, IGFBP5, AKR1D1, SLC35C1, THBS4, EDEM2, POLD4, CA6, AVP, LSM1, SERPINC1, RAF1, XRN2, IDUA, POLR1D, POLR2F, ACTR1A, PRKG1, ATP5PO, ANPEP, PLCG1, GTF2F1, GRIA4, CYP4A11, ADD1, ABCA5, AK2, PLCB4, PSMA1, AP1S1, APPL1, GHR, PIK3C2B, MAPDA, WT1, RASGRP1, MAP2K3, LEF1, NFKB1, ADCY4, CP, PLK1, ADARB1, ELOC, PAK4, ROBO1, FGB, HPSE, CD3G, STON1, ITGA3, COL4A3, TLR9, EDEM3, F3, PAX6, UGT1A9, MCM4, HSPB1, APC, STS, BAD, DGUOK, CDK1, HLA-G, STAG2, CXCR6, FKBP1A, CYP3A4, MTMR7, LDHC, HMGB1, ABCC4, RPN2, TRADD, GGT6, PTGIS, CACNG1, AGT, NMI, MGAM, NFKBIA, HSPG2, B3GNT2, MYC, FOXA2, SIPA1, XIAP, DEFA4, CREB1, PSENEN, CDKN1A, HLA-DRB1, PLXNA1, MUSK, CDKN2B, FUT1, VAMP2, SP1, C1S, PTCH1, GRIN2B, CDKN1B, PRKAG2, TGFB2, ITGA4, NADK, SDS, TNFSF12, B4GALT1, SNRPG, FURIN, PPARA, OR4X2, AGTR1, H2AC25, RNF125, MGAT4C, ST3GAL2, CERS3, PEMT, AGER, RIPK3, PPP2R1A, TJP1, PLA2G6, POLR3K, HNF4G, RPA1, CDK4, MED8, HLA-A, GLCE, SLC25A16, EIF2AK2

Column: mmc8.xlsx-Data_S7_Curated_geneset_list-Unnamed_11
Genes (850): SLC39A2, CDC25B, PSMA8, PPP2CA, CDC25A, DPF2, NFKBIB, F2, JAG1, SLC38A3, RPL36, SLC5A8, PIK3C2G, CHRD, GSTO2, C2, GSTA1, TLR4, FADS2, TUBGCP2, CD3D, FAR2, H3C14, GNG3, ZNF443, DNM2, PFKFB1, ACAT1, HK2, TRAF6, CDKN1B, GNPDA2, ATP6V1H, HTR5A, MCM5, ARPC1A, UGT2A1, CD8B, RAP1A, AGER, GM2A, CSN2, CD4, XRCC5, MCM3, HLA-A, XIAP, GJA1, GNB1, ESRRG, CEBPA, KIF2C, GABBR1, AKAP8, HCK, CLTCL1, CD34, CCNH, ADCY8, PSEN1, MAP2K2, CD44, KNG1, HIC1, HAGH, CD274, SLC35B1, ATP2A2, PLAT, CHPF2, STAT5B, SEMA4A, GTF2F2, TBPL1, MCM8, GUSB, PTS, MCM2, GJB1, CKMT1A, ICAM1, SULT1C2, IRAG1, RELA, GRIN2D, NMT1, ELOB, STT3A, SNF8, VCL, POLD4, SH3D19, SLC6A7, DOCK2, FMOD, SLC44A1, ARHGEF12, YARS2, PIK3CB, PSMA2, RIPK1, BLVRA, NEU1, PLA2G2F, ITGAL, CKS1B, GLS, CYCS, CREBBP, LSM3, MAPK12, SP1, AKT2, HPRT1, NFKBIE, POLR2D, HSPA5, DCN, BCL2, MYL6, NUP35, SRC, PYGB, ANAPC1, VPS45, AMPD2, NOS3, ARSK, DIS3, TRAF5, SLC6A19, MAP2K1, ANPEP, GZMA, MYD88, TICAM1, CASP6, MAP2K7, CALM1, ADCY4, ADRA2A, TGFB1, CYP2D6, TSC2, SLC2A4, CHKA, PCSK1, AP1B1, ANAPC4, RAF1, HSPB1, TSHB, IGFBP6, IL2RB, CRK, HS3ST3B1, CREB1, CAMK2D, ADH7, ETV7, SMURF2, TP53, CCL2, POLR3K, MMP3, ASIC2, FUT4, GNB2, AHSP, RPS6KB1, BCAT2, PKMYT1, RAP2B, INS, ADM, ARAP1, CD2BP2, ALB, PNPLA8, P2RY2, FFAR1, PIGH, NCSTN, PRKAR2B, LPCAT1, FURIN, COL5A1, ANAPC7, ELOVL2, FGF1, CALM2, IAPP, ARSL, PAPOLA, NR1I3, CCNB1, PLIN2, PRPF6, ABCC2, ADD1, CACNG1, HLA-B, IFNA4, PPP2R1B, EEF2, CLDN20, HLA-DRA, UBE2N, UBE2L3, U2AF2, HIBCH, GLP1R, PRKAG1, RPS6KA6, S100B, ADCY5, HNF1B, MED8, OTUD5, AKT1, EXOSC3, NME2, XBP1, HMOX1, PRKCB, BAAT, KDELR3, PAG1, CKB, HIF1AN, DSP, SCP2, HLA-C, ATP5PB, RASGRP1, AP2B1, FGG, IL16, C1QA, ANAPC5, TRB, CPSF1, PSMA4, HSPG2, CDKN1A, KDSR, IDH1, TNN, CCL4, RNF41, MOGS, TAB1, CALM3, TNF, GSTO1, KERA, SLC23A1, ICOS, HARS2, EIF4EBP1, OR4F5, NET1, PPOX, OGG1, TMLHE, ORC3, GNAQ, RBX1, VEGFA, B4GALT1, POLR2H, CSNK1G1, CFL1, IL3, COL4A4, GRK2, ALDH7A1, POLR2B, H2BC5, NSF, AP2S1, IGF1R, PPP2R5D, P2RY13, PDPR, COL4A2, EIF2B3, RXRA, TXNRD1, B3GLCT, APOA1, PLA2G5, MTMR6, AOC3, ITK, CDKN2C, PTPRR, RAMP3, PFKFB3, NCOA6, CHST11, GMNN, ACTN1, SKP1, LPIN1, PCF11, GNB3, CYP2A13, MCEE, ABCG2, GABRB3, PNP, CCR9, PRKACB, ARPC3, UQCRC1, GALNT10, PGF, PLA2G3, SLCO2A1, TXN, BLOC1S1, MAT1A, DLL1, NRP1, MSMO1, USP18, CDKN2B, PDPK1, ATP6V1B1, APOB, PRKAR1B, CMA1, POLR1D, PDSS2, EXOSC9, TPP1, PTPRA, KAT2A, KLRC1, STX16, MTOR, YES1, CSNK1D, CCT5, IDI1, NUP210, FIG4, IFNA6, ADO, SPRY4, GABRA2, SKI, STAT1, STAMBP, ABL1, MNAT1, HDAC8, PPP2CB, FZD1, MGAM, ARHGEF11, KCNK16, SLC35A3, PLA2G4A, GTF2H2, IL5, BPNT1, ASNS, LDLR, VASP, STX4, NGFR, PLA2G10, ATM, NUP54, HLA-DRB5, SCN1B, ELANE, CD46, UPB1, CBL, SPR, H2BC3, PPP3R2, CTNNB1, FGF23, MAPK1, CHEK1, PIK3R1, RFC2, SLC47A2, CDH11, IDH3G, TNFSF13, ELK1, PLCB4, CXCL8, HSPB2, FGF8, CYP2C18, TRIO, GNG10, DAGLB, ADCY3, POT1, IKBKB, RENBP, PLA2G4D, HERC2, TDG, IFNGR2, UNC13B, CNOT2, ELOVL4, SERPINB2, TESK1, EDN1, RRAS, DUSP6, MAP2K6, PROKR1, SELPLG, MYH13, EIF4G1, DUSP3, PRKAG3, PAQR5, PFKL, ACAT2, C8A, GTF2H1, TPI1, OGN, PRKAR2A, PDK3, PRKCA, RHOG, JAG2, MIP, POLD3, SYK, MET, FYN, SLC39A8, SLC1A7, PANX1, ERBB2, PSMA1, ABCB11, NRAS, TDP1, DEFB106A, KIF3C, SYT1, NEFL, BAD, GP5, FZD9, FASLG, DEFA5, SLC8A2, LCMT2, POMC, GNG4, NUMB, RORA, ARSG, TBP, JUN, SOS1, CSNK2B, FGF9, RNPS1, HS6ST2, DOLPP1, RPA2, TRAF3, ABCA8, ACTN4, SLC6A12, COX8A, POLA1, MED1, ITGB5, AP1M1, FGB, ADRB2, SMG6, SRD5A3, RYR2, ARSB, MCM6, SLC35B4, EIF4G2, MUC17, PPP3R1, NT5E, AXIN1, CD160, FBXW2, ROCK1, SPCS3, ERCC2, HYAL1, SPTBN1, PLA2G4E, FOXA3, IKBKG, ATF1, PI4KA, RFC4, PPP3CA, AGTR1, ACADVL, FOXO3, NLRC4, MAPK9, AHCY, MCM4, VPS36, MAP3K5, NTHL1, PAK1, TSHR, GNGT1, OPN4, DBF4, SOCS2, PSMA6, STAT5A, ERCC5, AMOTL2, CSTF2, SMAD3, PSMA3, INHBE, NUP205, NMNAT2, IL2RG, PDGFD, CAT, TNFSF10, CD86, BAX, CSTF3, GNAS, IL1B, COMT, CCT2, TNFRSF1A, LYVE1, H4C16, CHRND, ADCY7, DPYSL2, MT-CO1, HSD3B7, SLC44A2, CD36, SMC1B, MAFG, RALBP1, PLXNA2, IFNAR1, HRAS, H2BC1, STX5, UGT1A4, RPL35, FRS2, C1QB, GTF2H3, PPP1CC, PAK2, OR4B1, MLH3, MAN1A2, CA7, CANX, PMM2, CDK5, GAPDH, PLXNC1, IL1A, NT5C2, KPNB1, CYP19A1, GLB1, CYP21A2, ITGAM, ALG6, HYAL2, PLA2G6, PTGER2, IRAK1, MAP4K5, CD14, TBCC, MEF2C, UGDH, PPP3CC, POLR2E, MTMR2, F5, CAPNS2, MBD4, DNA2, BRAF, CDC37, DAD1, SEMA4D, ADH1C, UBA52, DHFR, GPC3, NEU3, CD3E, SLC25A5, FGF7, IRAK3, KLB, H2AC8, NUP188, GCG, TKT, EXOSC5, ADCY9, GSTT1, COASY, PDIA5, PRKAR1A, HARS1, GTF2B, GNAL, MAPK3, SLC25A42, PTK2, RPL34, COX7B, APH1B, TMEM59, PSMA7, ST3GAL1, NCF4, PLA2G2A, PGP, NUP43, RPL18A, ALDOC, ARHGEF18, YAP1, MAPK14, SLC16A10, KITLG, UGP2, CHRNE, CALR, EIF4B, ARF1, SELENOI, PSMD6, UTS2, GNPTG, SCNN1G, AP2M1, GCK, SPHK1, KCNA2, TNFSF9, IGF1, CA4, UBE2K, LDHB, ALDH6A1, ITGB1, SRP54, PNMT, HSPA8, NOS1, F12, LRRC41, SLC2A5, SPC24, MGAT5, ICOSLG, POLR2J, ADAM17, SEMA5A, IFNA14, FGF10, EREG, RHOA, GYS1, CDK1, CCL27, VAV2, CYP7A1, CCR6, VKORC1, EIF5, ORAI1, GNAI1, IL23A, ECT2, GAS2, LIG1, IFNG, CASP3, GABRB2, PF4, SLC16A3, EXOSC4, GMDS, CAB39, MUC4, GNG5, USP39, C1QC, GPC4, ACSS1, PRIM1, FLVCR1, SEC61G, PRKACG, UCK2, NMT2, PSMA5, ORC2, MAPK10, TLR9, PLCG1, EXT1, MAP2K4, GTF2F1, GRIN2C, FGF18, GTF2H4, EGFR, RPS27A, UBE2E3, CSF2RB, PLK4, ALOX12B, SLC22A5, CHCHD4, MYBL2, MYLK, SH3KBP1, FUCA2, DUSP4, DCK, HSD17B4, SLC27A4, RAB11A, FGF5, ABCB8, RAB7A, TUBB3, IGFBP3, FAU, DNM1, HDAC5, GRIA4, COPB2, PIK3CD, TYROBP, DAPK3, HNMT, SLBP, MAGED1, DGAT2, L1CAM, CHPT1, JAK2, NUP50, ENOPH1, FCER1G, PDE3A, PLXNA1, PPAT, PTPN6, CUZD1, NCBP2, B4GALT2, APAF1, ARHGEF9, HMGB2, GLI3, RHOC, ACTR3, SORCS3, UCHL5, CRADD, NRG1, HEXB, GDA, HLA-DRB1, CPSF6, HLA-DQA2, POLD1, RPA3, SHC1, ATP1A1, PPP2R5A, LUM, MS4A2, GRP, ATG12, B4GALT4, PRKAB2, SMAD2, LMNA, CHRNA9, SNW1, ORC6, NADSYN1, INPP5A, AURKA, LDHC, LCK, POLR2F, PIGV, AGXT2, KYAT1, H2AX, CACNG4, GNB5, CEP43, CSNK1E, PIGO, PIK3CA, FGFR1, ACE, ERCC1, EME1, MYL3, PRKAA1, EDEM2, ATP6V0A1, ADCY6, MYO10, GGCX, GNA12, RASGRF2, ANAPC11, IFNA1, TFDP1, EIF2AK3, PLTP

Column: mmc8.xlsx-Data_S7_Curated_geneset_list-Unnamed_12
Genes (823): SAR1B, CERS6, ACO2, PHPT1, ZYX, HLA-F, TAS1R2, GMPS, COX8C, MAP2K2, ARPC1B, SLC15A4, ARAF, OR52M1, NT5C3A, H2AC8, PTPN6, CREBBP, PPP2R5A, B4GALT3, PLA2G4A, CYP39A1, RAD50, ADIPOR2, BAD, RPS11, MMP2, RENBP, SCN2A, NCAN, NUP188, TRIM25, DNM1, IFNG, XRCC1, PSMB1, GSTA5, GNG4, CTF1, KIF4A, BCL2, PTDSS1, NCK1, ATP6V0A1, ELK1, RNF41, MBOAT4, NTRK1, CHST6, HRAS, TNFSF13B, MGAT3, SCP2, GRIN2D, KAT2B, RXRA, BLVRA, UGT1A1, PCNA, DDX42, HRH4, MCM6, RNPS1, SIN3B, TBX2, CNTRL, PABPC1, GABRA3, POLR2C, ADCY5, SLC6A18, C4B, NEFL, GALNT6, TNRC6B, NKX3-1, E2F1, PPP2CB, CYC1, PIK3CA, FFAR4, CDKN1A, GAPDH, RORA, PLCB4, CDK1, TOMM40L, NARS1, MAPK3, NUP133, IFNA16, MTHFD1L, PER1, BRAF, ACOX3, RGS19, PTK2B, HDAC5, CXCL12, TAB3, ALPI, EHMT2, GTF2H3, SPCS1, PRKAA2, GNG5, GRPEL2, DYNLL1, GTF2H2, LPAR1, CSTF3, SHMT1, IKBKB, RPS27A, CAMK2G, ERCC2, AKT1, RAP1B, SLC30A7, P2RY12, GRIN1, MAP3K7, BIRC3, EBF1, APP, GBF1, FAT1, PRKAR2B, VPS28, MLST8, FZD4, ABAT, CHUK, PSMA7, EEF2K, PDK4, SAA1, PSMA8, CYP4F2, SYVN1, POLR2E, STAB2, HAPLN1, ANAPC11, RIPK1, INS, UBE2E2, FLNB, CASP1, HNF4A, ORC3, GNPNAT1, EXT2, TNFRSF1A, COX7C, FCGR2C, AKR1C3, RPA3, GNB1, PRKAR1B, NXF1, TRA, CYP27A1, LGMN, PLCG1, ACTR2, ADCY6, RYR2, C1R, IFNA7, CLP1, PDE1A, ACADVL, SLC5A6, MPI, GNG7, NUP88, ROCK1, GP9, KCNK17, INPP5B, LBR, KLRC4, ATP6V1B2, PRKAR2A, PLXNA2, MAFF, JAK3, GMDS, ERCC6, TBP, ATP8A1, TP53, SDCCAG8, C3, SLC6A9, GRK2, NR5A2, NRG4, ALDH2, ADRA2A, SUN2, MAPK9, PSMA2, DEFB107A, RICTOR, JAML, OAT, PSMD7, CCR7, RFC3, RAF1, MPL, ARHGEF9, MIB2, B4GALT4, TAP1, ICA1, FH, PRKCB, P4HA2, FN1, LSM11, GJD4, PMAIP1, HS2ST1, HTR6, NMRK1, MYL4, XBP1, EXOSC5, FZD1, AMPH, CHRNA1, MDM2, PLA2G1B, GSTA2, TXNL4A, F13A1, L1CAM, TAB2, GNS, ATP1A2, H2BC26, SARS2, ATP2A3, SLC16A7, PRIM2, RFC4, CD3G, NCOA3, ACSL6, TBCD, GRIA1, PRKAG2, DCTN3, KYNU, ARHGEF3, COL4A5, CPSF3, GJB2, FCER1A, EXOSC8, PROZ, IFNB1, SEMA6D, HLA-B, GABBR1, TUBB2B, SKI, ASL, CDK8, MAVS, EGFR, ELOVL6, CCL5, FADD, GNB5, FEN1, GLS2, POLR1A, SEC61G, PMS2, PRPF19, CHPF2, FGFR2, DDC, GABRB3, CREB3, FCER1G, IL4I1, COMP, SKIC3, AGA, EGF, PSMA3, ADCY3, ATG4B, MAP2K1, WASL, USP8, PTK2, PNPLA8, NOD2, DCTN1, MCM5, IRAK2, FAU, NUP62, H3C14, PML, FGF9, PAH, ABCA10, GUSB, PIWIL3, GNA13, CTNNA1, IL3, TUBA3C, POLR2J, SHC1, SOS1, MUC6, GUK1, KCNG2, HEXB, AP1G1, ABCC3, CYCS, CEP250, EIF4G1, RHOG, ORC4, JAK1, GCGR, PSMA6, CYP2B6, HADHA, KDELR3, H2AZ1, PDP2, ACE, NCBP1, VAMP1, CREB1, PDE3B, LBP, ACER2, PPP3CA, PPARGC1B, SNAP25, PSME4, MEF2A, SLCO1A2, MAP2K4, ST8SIA3, PSEN2, IFNA2, CHKB, HNF1A, FADS2, GNAS, FGF6, ARSF, GNA14, CHST13, AKT2, PTGER3, WNT3A, ICAM1, HMBS, CSGALNACT2, NET1, ADH1B, PMEPA1, ITGA3, IGF1R, FGF17, CDH12, POLR1D, IGF1, FGF1, PRDX5, ABCA2, NCALD, PRKAR1A, POLR2F, TPI1, PIK3R1, STAG1, PARS2, TCF7L1, RAB3A, MAPK10, SLC25A36, SMARCD3, IRAK1, SULT2B1, HNF4G, FBP1, PIK3CB, MAP3K1, HMG20B, PTCH1, ARF3, CHRNG, NLRP3, ACHE, RAPGEF4, CFLAR, GNMT, LEF1, APOA1, GNPTAB, CDC6, FGF8, MAP3K20, SMAD4, CHRNE, CSNK1E, PDIA3, PMVK, LMNB1, MOB1A, ACAT2, DBNL, PPP3CC, GYS2, NOS1, PLAU, DTX1, ORC1, PSMD14, RIT2, HLA-C, TJP2, F5, UNG, ULK1, HLA-DRB1, CASP6, CDC42, CLDN11, FGD2, MNAT1, RFC5, KLK3, ATP6V1G2, AUH, TGFB1, TUBB4A, COPE, EXOSC6, MMUT, CKM, EDNRA, SUMF1, PPP2R5B, ITGB2, SERPINA1, ATG7, CCL3, NUP205, CDKN2D, GFUS, SH2B1, TRB, SOCS3, SLC8A1, CYP11A1, F3, GNB2, POLR3K, MCM7, COL4A3, PROC, GNG3, PLXNA3, RAP1A, CLCA4, PRKACG, SMAD3, MAD2L1, ARPC2, ARRB1, XRN1, CYP7A1, HMGB1, QPRT, GZMB, MYL7, PIK3CD, NOS2, SLC25A6, LIMS3, ATP6V1A, CRLS1, HEYL, PSMA5, C1QC, FYN, ADA, HK1, EIF2S2, PGM3, GTF2H1, RELA, ADRB1, SCNN1B, ITGB1, TAGAP, CDC25C, SAT1, MYBPC1, STX5, GAPDHS, SRC, RIPK2, GNGT2, SLC36A1, PRKAG3, SLCO4A1, CD28, CALM1, EIF1AX, UGT2A1, AP1B1, CYP21A2, STAT1, AGPS, DGKZ, CYP2D6, DPYSL3, SOD1, VAV1, PRELP, STAT5B, MUC15, CYP24A1, CRHR1, MLH1, PSMA1, PPP3CB, AP1S1, GTF2E1, SLC22A16, EXOSC7, TINF2, POLD2, PLAUR, SLC2A4, NGF, DDX6, GABRG2, SGMS2, UGDH, DUSP7, USP1, GNB3, LIG4, KCNA3, GNGT1, IFNAR2, IL9, ASNS, TBKBP1, MS4A2, RALBP1, UBE2M, GINS1, ERCC3, FCGR2B, STAT5A, SLC2A14, RLN3, DCTD, RHOA, COL5A2, EIF2AK2, RRH, JMJD7-PLA2G4B, OXCT1, UTS2, CDIPT, PAPSS1, DUSP4, APOE, ARF1, COL4A6, ATP1A1, CTPS2, SKAP2, MAML2, NMU, NUDC, RHAG, DCC, AQP10, SLC2A1, NOCT, CSGALNACT1, SLC25A4, HK2, POLR2K, PAK2, TK2, ADCY4, DDOST, TLN1, CA9, CD3E, C5, POLE3, PYGL, PXN, DAXX, CCT8, MAOA, PEX19, PTPRC, PDCD1, SOS2, POLR2H, GNAI2, ITPR2, B4GALT7, NUP210, MKNK1, MEF2D, PCSK2, ELOC, FCGR1A, TRAF3, ANAPC1, CTTN, LIPC, ATR, FGF2, TYROBP, IMPDH1, KIF5A, CGB5, PIK3R3, DEFA6, PRKACA, SLC5A5, EIF4E, ARHGEF18, ADCY7, LPIN2, OPHN1, SYN3, HSPB2, RRM2B, CCND1, C7, CHN1, AGO1, SLC35D2, CSF3, GTF2A1, TYK2, PPP2CA, SUMO1, LSM10, UPP1, ADRA2B, CASP9, CHRNB1, EIF2AK4, MAT2A, EXOSC1, PFKFB2, CNOT3, FDFT1, POLA2, PF4V1, SPCS3, GK2, IDS, SPAM1, RPA1, CAPNS2, TRAF2, CRH, IFNA1, BMP2, ASPH, PDPK1, EPOR, BCL2L1, CD7, OGG1, FGA, ST8SIA6, ERBB2, PDCD1LG2, PIGG, GCKR, GNAI1, KRAS, H2BC3, PCSK6, BAX, LIMK1, GTF2H4, CRADD, KIF2C, APOC2, FXYD2, LAMA3, FGF18, POLR2I, PI4KB, PLA2G2E, IL1A, GART, IGFBP1, JUP, LCK, GPC1, NCBP2, TICAM1, P2RX4, IDH2, CCNB2, H3-3A, AOC3, BCR, HSP90AA1, PRKCZ, NUDT12, GP5, NOSIP, SMG5, CANX, TOLLIP, SLC30A5, CALR, AGER, CYP1A1, NTN1, FUT3, WNT2B, ADH4, APOA5, PHLPP1, RPTOR, PPP1R15A, DUSP6, KPNA1, FGF20, BMP1, SEC23A, TSHB, LAT, P2RY4, CHAT, AMDHD2, PROS1, FABP6, AGTR2, MCM4, ST6GALNAC1, ATP5MC1, IL3RA, CYP2R1, TNF, APRT, GNG11, GTF2F1, DPYSL4, FANCG, ANAPC7, MTMR4, SLC40A1, SQSTM1, UGT2B28, RAB11FIP2, IARS1, NME6, GPC5, MAL, MDH2, ACIN1, PRKDC, FBXL3, PPP2R1A, DUSP3, LYN, ELOVL5, MBOAT7, NCAPD2, ACOX1, POLR3GL, GRB2, FGF10, ANP32A, NME9, SLC25A33, MYLK, CCL27, CTSB, MUC5AC, SGO2, NAGA, PPP3R2, MMP7, CALM3, DPYS, EDEM1, TRAF6, PPP1CA, NME4, BGN, RPSA, PSMA4, SLC2A11, HLA-DRA, MAPK1, PRKCA, IL1B

Column: mmc8.xlsx-Data_S7_Curated_geneset_list-Unnamed_13
Genes (785): SLC30A1, AP2A1, ATP6V0C, RRM2B, RPA1, IL6, ANAPC5, MTM1, VASP, GOT1, PTPRF, CMPK2, TANK, CDK2, CD247, POLA2, PYCARD, POLR1B, ABLIM3, C3, DBP, MYBPC2, HK2, SLC25A36, PPP2R1B, GRB2, HSPA8, ICOS, ATP2A3, AP2S1, RB1, PIK3CA, PRPF8, SLC2A12, PRKAR1A, NFATC3, COASY, TAF4, F5, MAN2C1, B4GALNT2, CFL1, GPC2, HSPA5, MYD88, JUP, CD3E, ADSS2, POLR1A, ELK1, EIF2B5, IKBKB, MYF5, PLBD1, FGD1, DUSP6, APC2, MMP8, ADGRB1, POLR2E, BANF1, ARHGEF18, ATP6V1G2, DDX11, PSMA5, UPP2, PRKCG, THBS4, CPSF2, RHOA, HNF4G, ERCC3, KLKB1, GBP6, CHRNG, NRP1, CDK9, TBCE, FGF20, ORC6, TUBGCP2, ELOVL1, GNG4, NPFFR2, IL4I1, FGF17, AP2M1, ACAT1, MED1, PSMB2, LSS, INPP5A, POLD4, PFDN1, EIF4G2, SLC7A1, LCK, CYP2E1, RIT1, POLR2L, FMO4, RBCK1, SCNN1A, EIF2S1, PDX1, UBA52, PLAAT3, TGFBR1, PIGO, NOD1, PSMA2, IFNA1, NOS2, CACNG8, EGF, EGR2, MAPK10, HMGA1, H2BC26, CAPZA1, B3GAT3, PSPH, PRKAR1B, GSTA3, ADRA2C, FGF3, ITGB2, IL4, KITLG, SLC25A17, RPS27A, OGDH, EXOC3, TNFAIP3, OR52K2, GALNT9, TH, SOCS3, SLC39A4, TYK2, EHHADH, PSMC2, GNAI2, SOS1, ACOX3, SLC9A1, CD96, OMD, GNAQ, CHRM1, F11, VAMP2, ZWINT, ADH5, PRKCB, TGFA, XIAP, FYN, CPSF1, GTF2E1, NTN1, PEDS1-UBE2V1, PPP3CB, GJA1, IFNB1, TNF, H2AC7, NT5C1B, PRKAA2, POLR2F, APOC3, GRIA2, SLC5A7, PNP, HIF3A, RBL2, EXOSC4, SGMS1, C4A, MBD4, PLK1, SMAD7, NUP35, ACAA2, PSTPIP1, GTF2H4, TYMS, FURIN, FPGT, FADD, ADRB2, AKT1S1, PSMA4, TIRAP, CCNA1, RASA1, B3GALT6, ADH1B, TNKS, PDE6A, VEGFC, PLA2G1B, PPP2CB, CHST12, HMGCL, TUBB4B, HADH, DUSP7, POLR1D, GBP4, AGO2, PKM, TOLLIP, HDAC1, TRAF2, FGD4, MAPK3, CHRNA2, EP300, MAPK1, PLA2G2F, POLR2A, SLC7A8, IDUA, NMNAT3, NMUR1, BLVRB, SHMT1, GSTZ1, CALM2, MAP3K3, GTF2H3, GLUL, KCNK6, OR52K1, APOA2, SGO1, ARPC3, MNAT1, IL5, NUP188, PTPN6, STX1A, ACY3, IFNG, NGF, LRRC41, LARS1, SC5D, DEFB1, PIK3R1, POLR2J, IL2, TGFB3, CDH13, PAK4, MTHFD1L, DKC1, DGUOK, SHC4, KCNJ2, PPP1CB, NR5A1, CHRM3, FOS, E2F2, POLR2H, NGEF, CD3D, CREBBP, YWHAH, AGT, BID, HEXA, UPB1, INPP4A, ACHE, SMAD4, ACTN4, LMAN1, NCBP2, POT1, PDGFA, BMPR1A, FIG4, FGF9, DFFA, NRAS, LIN37, RGS19, HS6ST2, GNB1, CDK1, LSM6, ADCY8, CALR, GTF2H2, NCBP1, FKBP9, HSPG2, ESR1, FGF7, CYP1A2, ABCD4, CASP7, POLB, PTGER4, GNG3, PRKAB1, MET, SLC35D2, GNAI3, MASP1, F8, IDH3A, MTOR, F11R, CYP24A1, P2RY6, XRCC6, CNOT4, LAMA2, TNFSF14, CACNA1A, AGRN, RFC4, GADD45G, MUC6, PECR, PSMA7, CETN2, LCP2, SMS, HK1, PPP3CC, GNG5, PLCG1, SRC, MGAM, ADCY1, VEGFA, FGF19, SCN2B, POFUT1, DPAGT1, RAC2, ETV6, SLC6A11, TP53, FN1, PXN, FGG, RELA, ATP5ME, PCNA, FGA, EXOSC9, CAMK2A, DCP2, COL6A1, HLA-DRB3, ADCY6, DHODH, SLCO3A1, GTF2H1, CUBN, KCNA4, NKX6-1, PHYH, PLA2G6, GABRA4, CXCL8, RPS6KB1, BRAF, NMU, VWF, TNFRSF10B, PRKG2, PRKCD, ADAM17, FGB, TERF2IP, GNG10, PTK2, ACAT2, POLR2K, MAPKAPK2, PPP2R1A, ALG11, RAPGEF3, GNB2, GNAS, TLR3, ADCY5, CYP27B1, IL3RA, TACR3, DARS2, DAXX, GNA15, CTSB, LEF1, ARSI, CERS3, MAG, HLA-G, NTRK1, GRIN2A, PCCA, ELOVL7, SLC35D1, CLOCK, TKTL2, UGT1A3, PDP1, PYGM, GALNT5, MAPKAPK3, EIF4G1, ARHGEF7, ABCA3, TRAF6, UROD, CRIPTO, CHST4, PIN1, ERAP1, STAT5A, HAPLN2, ALDH9A1, FNTA, PCYT1A, EIF4EBP1, SLC27A1, MTAP, SMPD1, KIDINS220, NEB, SIKE1, GTF2B, MAP2K2, ARHGEF11, APH1B, KAT2B, CALM1, IRAG1, CHMP5, IRAK2, MAP2, PIAS1, NUP54, POLE, DUSP1, POLR3H, MCM7, FADS2, PPM1A, ADRB1, FBXL5, DPYSL5, HMOX1, GNB3, SULT2A1, CRKL, P2RY14, NUP42, HRAS, INPP5D, SLC38A2, LPL, SUMO1, HGSNAT, ART1, BAAT, AKT2, PSME4, ANAPC11, VPS37A, PI4K2B, IL1R1, DPM1, RPL13A, NFKB2, CD47, SDHD, ADCY9, GTF2E2, YWHAB, UXS1, PDE1A, CGB8, MCFD2, AMPD1, MAPK7, POLD3, RAC1, SMARCD3, CXADR, CD200R1, EGFR, FAM153A, AKR1D1, HLA-DMB, NCSTN, ROCK1, GNPNAT1, ADCY4, GABRA1, MT-CO3, GFAP, ITPR2, RHEB, COX8A, CYP2C19, PAPSS2, C1S, CHST14, SKIL, FGF2, CCL4, DNM2, IGF1R, ORC5, INHBE, GNG7, MCCC1, CDKN2D, MTHFD1, PPP2R5B, MCM5, SHC1, IL15, BCL2L1, ARSJ, IFNA8, H2AC8, CA12, TAF1, PCF11, CAMK1, ARHGDIB, PLG, KCNV1, ITGA4, STAM, ANAPC10, JAK2, RAMP1, RALGDS, BCAN, CDC37, HLA-DPA1, TPP1, SMO, DAD1, PSEN1, DUSP3, PLA2G5, GABRG3, RAD51, DCTN2, KIF5B, ATP1A3, CCR8, SQSTM1, GSN, CPT1A, HLA-C, VAMP1, MAN2B1, SF3A3, GTF2F2, EPB41L3, FUT2, AIM2, HBEGF, CHRNA6, BAX, LIMK1, EVL, HCK, MTMR1, STIP1, DEFB108B, PRKCA, S100A12, ORC2, KERA, CD3G, TRA, WNT11, ELOB, SMURF1, RXRA, MAP2K1, CCL27, SPDYC, CAVIN1, FANCL, CKMT1B, PTPRC, FGFR1, FOXO1, GALE, AGTR2, H2AC21, GLA, IFNGR1, GBE1, GPD2, ITGA9, LEP, F13B, PTGS1, IMPDH2, FGF22, SLC22A6, MYL2, ARRB2, BUD23, INS, ATP6V0B, PRKACB, PAPOLA, NRG2, RAB11A, RARS2, COL4A4, B4GALT2, ATP6V1B1, RAP1B, PLA2G2A, COL4A6, VAMP3, H3-3B, DCTN3, ITGB1, CD5, WWTR1, POLR2D, JAK3, PFKFB3, CEP43, C1QC, LPAR3, KDELR1, JAG1, ERBB3, PLCB1, STAT1, RPS12, NOS3, PSMA6, GJB3, PROC, NFKB1, DUSP4, CYP51A1, PSMA3, MGST2, EXOSC6, SPEN, PLAUR, H2BC5, ITGA2B, GRM1, ABCD3, PPP2R5C, DHDDS, SAV1, PSMA1, ADCY7, ETFA, TRB, PLXNA3, PIGZ, PSMB1, PLIN2, GADD45A, TAB2, ERBB2, UGCG, NR1H4, GRIN1, CYCS, MECOM, TNS1, PSMD14, CDH1, FCGR1A, QTGAL, ACTA2, HNF1A, RPA4, ARHGEF12, MCM6, NEO1, RIPK1, HDAC5, MGLL, TLN1, CTSW, TUBA4A, EXOC6, SLC8A3, CKS1B, MAPK11, ALDH6A1, LMNA, MAP2K4, OSBPL1A, NT5C1A, CS, PRL, IFNA17, HTR7, SEC61A1, AMACR, ST8SIA1, ADRA2B, CSTF1, GRP, CRADD, GLUD1, NUDT21, CDKN2A, AKT1, SULT1A2, SEMA6D, FPGS, LCLAT1, ST6GAL1, ITPR3, DVL3, AP1G1, NUP210, STAG2, ACTN1, GABRG2, ACTR3, SLC24A4, ADH1A, EDEM1, PPBP, PRKAG2, RPS6KA6, CYP2C18, KPNB1, AKR1C3, CYSLTR1, MEF2C, TAS1R1, CHST15, ATF3, NR3C1, ANAPC1, PRKAR2A, RXFP2, PIK3CB, MMP1, DPM3, TBL1X, ATM, UGT1A9, DPP4, CRHR2, LIMK2, SLC2A10, GNGT2, EIF3K, PAK2, ST8SIA3, PAK1, GNGT1, PPIA, FZD8, NUP107, CDC25C, DCP1A, DBF4, GRK2, PICALM, CUL1, FAS, SLC9A6

Column: mmc8.xlsx-Data_S7_Curated_geneset_list-Unnamed_14
Genes (762): SCD5, PIK3CA, PAK4, TRA, ATG7, KNG1, PLA2G7, CYP39A1, NUP133, DUSP7, FCSK, H3C14, GNGT2, LAP3, CYP1A2, PSMB1, GABRA5, GNAI1, CDKN1A, GADD45A, FGA, MAN2B2, FGF3, PLA2G10, B3GALT4, EGFR, NUP43, H3C15, ACSL6, POLR2G, ATF2, AP1S1, PRTFDC1, HHIP, E2F3, SLC50A1, SEC61A2, GNG3, DEFB110, CYC1, MKNK1, HS3ST3A1, ALDH1A3, OGN, TMOD1, ADH1B, APOE, CXCR3, EXOC1, GSTA4, CD3E, ACP1, PSMA5, ATP5PO, ADCY7, LDHB, PAPSS2, SLC2A7, TBL1X, PIWIL2, SLC35A1, TGFB1, ADRB2, UGDH, RAP1A, CAMK2B, CAPZA2, CD55, PITPNA, IARS2, UBA52, IFNG, HEXA, TLN1, PSMB3, RAC3, IFNA21, MAP3K7, SEC11C, GNG7, STAT6, GRK4, ALG14, RFC2, TP73, GTF2A1, CGB5, B3GALNT1, MPI, JAK2, ALDH7A1, NMUR1, COL6A2, SOS1, CALM3, NOS1, PPP2R1A, H4C15, FARP2, IL4I1, DUSP4, PDGFRB, APH1A, ZNF473, KIRREL2, PSMA4, CSTF2, TUBA3D, DNASE2, MAN1B1, GTF2A2, CHRNA9, PRKAA1, MYF6, ST8SIA2, POLR2K, POLR2F, FGF23, KDELR2, PLD4, AGRN, HLA-A, EXOSC3, LIG1, CFB, ZBTB7A, F13A1, UBE2S, CTSK, CHRNA3, RAP1GAP, KCNA5, RAC1, ACAT1, PMF1, MYH13, PPP1CA, SNW1, MYH9, CROT, PDE11A, PRKAR1A, GABRA2, SRM, CHRFAM7A, IGF1R, PPP2CA, CDC25A, PPP1CC, SLC17A7, DGAT2, PRLR, PDE6G, GSTP1, TAB2, BRAF, DCXR, ACTN1, PTK2, THEM4, ATP12A, TNF, PGD, CHRNA1, PDHX, RNASEH2B, ADCY4, PPP3CA, SLC39A10, PROS1, NMNAT1, KCNJ3, FGFR3, WNT9B, KCNMB3, H2BC3, ELK1, HDAC11, POLR3B, GNG4, ITPR3, NME6, CCNE1, MAPK3, PTGES2, DPYD, MEN1, GAS2, HYAL2, ATP6V1B2, GMPR2, ID1, NME1, CX3CR1, SLC43A2, OGDH, ITGAL, GNAI3, KIF4B, GRIA3, MTHFD1, PPARGC1B, B4GALT6, CCR9, B4GALT7, SULT4A1, GINS2, WWP1, PLA2G2F, MCM6, PI4K2A, HBB, LMNA, PTGFR, ARHGAP36, OR5P2, CALM1, FZD6, GNG11, LIMK1, MTR, PPP3R1, MUC7, PDPK1, DNA2, PTS, PIGG, LGMN, HEXB, HLA-DRB5, HLA-DRA, ORC3, PHYH, COL5A1, PARD6A, HAPLN3, CD3G, HLA-F, UBE2F, NUP205, HSD3B7, CHST12, GALNS, B2M, ONECUT1, CFLAR, CYP2F1, EGR1, PSMA6, GNG10, ATP1B2, PGR, MTTP, NME7, MNAT1, PSMA7, SLC7A9, PPP2R5C, ADH1C, VAV3, FBXO6, ORC4, CCR1, ARHGEF3, NARS1, FGF22, SNAI1, IL5RA, NT5M, HLA-B, ERCC4, TIAM2, PFDN2, H2AX, PTK2B, SHC1, BNIP1, ARPC4, C5, FFAR4, GNB3, AMPD2, MBTPS1, UNG, FZD9, RPS27A, NFATC2, ADRB1, MAP3K4, PCNA, EIF2B1, SMARCD3, NDST1, ACAA2, IFNA1, SMAD7, ARF1, INPP5D, CLTCL1, TINF2, ITGB1, POLD3, TBX5, LPCAT1, SPCS1, RNF135, CHUK, RPA1, GALNT7, GJB5, MVD, PLA2G12A, HK3, DFFB, PDGFRA, CYP1B1, ITGA2B, FUT1, HLA-DMB, HLA-DPB1, GCAT, GRB2, CHKA, VPS37D, FASLG, STAT5B, FES, IFIH1, ST3GAL3, AQP3, BCAT1, KIT, PEDS1-UBE2V1, WNT10B, MCM2, UROD, CLU, ARHGEF18, PXN, SLC7A8, HSP90B1, GBP5, CCR3, PAX6, PAFAH1B3, PYCR1, HDAC2, GPC4, B3GAT3, BTRC, TNFRSF17, MMP1, DPM2, ARSG, RPL36, EGF, CASP6, CES2, CAPNS2, ADCY8, NUP42, PRKAB2, HSCB, SKA1, KIR2DL2, MAPK13, APOB, PFKFB4, P2RY11, NCK1, NRF1, IL4, MAGOH, FCER1A, SCP2, EXTL3, HAO2, NRP1, IDH3B, PGF, SLC35B1, RBBP4, RAF1, CEP43, POLD1, PRKCA, EXOSC8, GTF2H2, PSMA1, PSMD8, NCK2, GPT, TANK, ADCY2, SLC30A2, STAT3, GATA5, MMP2, ACSS1, PRF1, RIPK2, PTCRA, NLN, CYCS, SOCS3, RAD52, RAB6A, SLC35B4, FOXO1, ITGB3BP, PTPRF, CDH15, FBXO5, RAN, HPSE2, PLG, DCP1A, INS, TAS1R3, CASP8, AP2A2, GNAL, CMPK2, FOS, TAB3, ARNT, TPH1, PDPR, PLA2G4A, MYH3, PSMA3, NOS3, PPP2R5D, PPP3CC, AKR1B1, PLA2G2E, DAPP1, B3GAT1, GOT2, MCM7, LCK, MAPK7, ACTN2, ALDH2, RICTOR, FGFR1OP2, JMJD7-PLA2G4B, TGFBR2, LIPA, PROKR1, MT3, H2AC7, FGF1, EIF4A1, C2, IPO5, ASNS, RHOB, HSD11B2, HS3ST5, GABRG3, OCRL, GAPDHS, MMP9, ADCY6, LSM2, ERBB4, CD247, ETFB, PPP2R5A, MAFA, NUP188, LIMK2, NCBP1, KLC1, IFNA2, HNRNPA0, GNB1, ATP6V1H, HMOX2, RPL36AL, FGF4, MBL2, CKS1B, ALDH3A2, STAT1, ATF4, GAPDH, SCD, IL9, COL4A6, NT5C3A, MAML1, OS9, AKT2, ORC1, GP9, PKN1, PDE3A, KMT5A, C4BPA, PPA1, CSGALNACT1, HUS1, PRKAR2A, MLEC, CDT1, BRCA1, CRH, F7, PRKAR1B, MAN1A1, ANAPC7, ARPC2, P2RX5, ATM, NEFL, GH1, INPPL1, CKMT2, ORC6, MAP2K1, CDC42, ERBB2, ARSH, HK2, PCCB, POLR2L, ARHGEF9, CD14, KAT2A, DCTN1, PRKACB, TAX1BP3, NFKBIA, IFNA10, MAP2K2, CYP2C8, PRDM4, HSPB1, SYK, STXBP1, AKT1, EP300, GRIN2B, FANCM, POLR2H, PPP3R2, PROC, SLC6A20, OR52I1, CCND1, RPS6KA6, RBPJ, RASGRP2, TMEM165, PSMB2, VEGFB, GTF2H3, CHRM3, SEC24B, ATP1A3, ATP6V1C1, ADHFE1, DHODH, AMN, HDAC1, MYL2, GJA3, SYNE2, TYK2, MYD88, PIK3CD, VTA1, PRDX6, CYP2C18, PLCG2, SLC22A8, ADCY3, PLA2G2C, POLB, ITGA3, CPT2, CCR5, TPK1, NCOA2, CPSF7, RIPK1, B3GALT6, CDKN2B, GNB2, NEDD1, CPSF3, GTF2H1, GALT, CARD6, POLE2, SEMA3A, RAET1E, EPS15, SLC6A12, CASP3, CACNG6, GALNTL5, FGG, TLR6, IL21R, GSPT2, MAP3K14, S100A12, BIRC2, FKBP1A, MAP3K8, TRMT11, RNPS1, CEP250, CDC34, FGF8, POLR3A, PIP5K1A, RFC5, DCP1B, PPARA, GTF2H4, PRKCD, STIP1, PLA2G3, EXOSC2, SMAD3, YWHAH, ERCC2, CKB, SLC7A11, MAPKAPK2, UBE2D1, TUBB2A, NR6A1, POLR2E, GNG5, IKBKB, NUP50, ELOVL3, BMPR1B, SF3B1, TGIF1, GPAA1, CMPK1, EXOSC4, NUP62, ETS1, DTX1, PDCD1LG2, PRKACG, S100B, C8A, CAMKK1, PLCG1, SHC3, DEGS2, PPP2R1B, SLC6A1, CA8, PARN, PPA2, LPCAT4, APC, POLR1B, PLA2G2A, CNTRL, STK11, TCP1, PLCB3, AP2M1, PGM3, VAMP2, PLCB1, SLCO1B3, SOCS1, PAK2, PIK3R2, HNF1A, TNRC6A, PRPS2, DBF4, RHOA, CAV1, PFN1, PELI3, STIM1, RYR2, TUBA4A, PATL1, CERS2, BDH1, CYP27B1, DUSP6, HSP90AA1, CEBPA, CXCL12, GRIN2A, LEFTY2, MAPK1, SH3GLB2, FGF10, AP4E1, CSF3, DEFB4A, STX7, STRADB, SCN4A, TFDP1, COL4A5, SEMA7A, SIKE1, PRKCG, SRC, ABCA3, ACO2, FADD, GZMB, ATP6V0B, TLE1, UGT1A5, PNPT1, RPA2, BAD, IL2RA, IMMP2L, GTF2F1, IRS2, SH3GL2, CXCR4, PRKDC, KCNJ1, MAP2K6, GHR, ABCG4, PSMA2, SPRY4, GNPNAT1, POLR2A, COG7, ARPC1B, DGKE, IL15RA, MYL7, BMAL1, PDE1B, MGAT2, PARP1, CD96, CHPT1, FOXO3, MYH14, IL5, ATP5PF, CYP7A1, IL1RAP, CXCL8, ATF1, SLC25A1, ABCD1
